Paper: PMC11882859
Source: Rummagene, which extracts columns of genes from supplementary tables. Genes are given as human symbols even where the study used another organism, and not in the table's order.

Column: Table2.xlsx-Sheet1-Gene_Symbol
Genes (1596): AAAS, AATF, ABCA1, ABCB1, ABCB10, ABCB8, ABCC1, ABCC2, ABCC3, ABCC6, ABCD1, ABCG1, ABCG2, ABL1, ABL2, ACAD9, ACADM, ACADS, ACADVL, ACE, ACE2, ACHE, ACO1, ACO2, ACOX1, ACP1, ACTB, ADA, ADAM17, ADCYAP1, ADGRE5, ADIPOQ, ADM, ADM2, ADNP, ADNP2, ADORA2A, ADRB1, ADRB2, ADRB3, ADSL, AFG3L2, AGAP3, AGER, AGK, AGRP, AGT, AGTR1, AHCYL1, AHR, AIF1, AIFM1, AIFM2, AIMP2, AK4, AKR1A1, AKR1B1, AKR1C1, AKR1C3, AKT1, AKT2, ALAD, ALB, ALDH1A1, ALDH2, ALDH3A1, ALDH3A2, ALDH3B1, ALDH5A1, ALDH7A1, ALDH9A1, ALDOA, ALOX12, ALOX15, ALOX5, ALPP, AMBP, AMPD3, ANGPT1, ANGPT2, ANGPTL7, ANKRD2, ANXA1, ANXA2, ANXA5, ANXA6, AOC3, AP2B1, APAF1, APEX1, APLN, APOA1, APOA2, APOA4, APOA5, APOB, APOD, APOE, APOH, APP, APTX, AR, ARAF, ARG1, ARG2, ARL6IP5, ARNT, ARRB1, ARRB2, ATF2, ATF3, ATF4, ATF6, ATG4B, ATG4D, ATG5, ATG7, ATG9B, ATM, ATP13A2, ATP1A1, ATP2A2, ATP2C1, ATP5F1B, ATP6AP1, ATP7A, ATP8A1, ATXN1, ATXN3, B2M, BACE1, BACH1, BACH2, BAD, BAG3, BAG6, BAK1, BANF1, BARD1, BAX, BBC3, BCHE, BCL2, BCL2A1, BCL2L1, BCL2L11, BCL3, BCL6, BCO2, BCS1L, BDH2, BDKRB2, BDNF, BECN1, BID, BIRC5, BIVM-ERCC5, BLVRA, BLVRB, BMAL1, BMF, BMI1, BMP1, BMP2, BMP4, BMP6, BNIP3, BOLA1, BRAF, BRCA1, BRCA2, BRD4, BRF2, BSCL2, BSG, BTK, BTRC, C11orf65, C19orf12, C1QBP, C1QTNF3, C3, CA3, CALCA, CALM1, CALR, CAMK1, CAMK2A, CAMK2D, CAMK2G, CAMKK1, CANX, CAPN1, CAPN2, CAPN3, CAPN6, CAPN7, CAPN9, CARHSP1, CASP1, CASP2, CASP3, CASP4, CASP6, CASP7, CASP8, CASP9, CAT, CAV1, CBL, CBR1, CBS, CBX4, CCAR2, CCL2, CCL20, CCL27, CCL3, CCL4, CCL5, CCN2, CCNB1, CCND1, CCR5, CCS, CCT3, CD14, CD163, CD34, CD36, CD38, CD4, CD40, CD40LG, CD44, CD79A, CD80, CDC25C, CDC37, CDH1, CDH13, CDH2, CDK1, CDK2, CDK4, CDK5, CDK6, CDKN1A, CDKN1B, CDKN2A, CDKN2B, CDKN3, CEBPA, CEBPB, CERKL, CETP, CFH, CFL1, CFTR, CGA, CGB5, CHAC1, CHCHD2, CHD6, CHEK1, CHEK2, CHKA, CHRM2, CHRNA4, CHRNA7, CHUK, CISD1, CKB, CLEC4A, CLIC1, CLTC, CLU, CNR1, CNR2, CNTF, COA8, COG2, COL1A1, COL1A2, COL2A1, COMT, COQ10A, COQ2, COQ8A, COQ9, COX5A, CP, CPEB2, CPT2, CRAT, CRBN, CREB1, CREBBP, CRH, CRP, CRYAA, CRYAB, CS, CSF1, CSF2, CSK, CSN1S1, CSNK1D, CST3, CSTB, CTCF, CTH, CTNNB1, CTSB, CTSD, CTSH, CTSL, CTSS, CTSZ, CUL1, CUL2, CUL3, CXCL1, CXCL2, CXCL8, CXCR4, CYB5A, CYB5R3, CYBA, CYBB, CYCS, CYGB, CYLD, CYP1A1, CYP1A2, CYP1B1, CYP20A1, CYP2A6, CYP2B6, CYP2D6, CYP2E1, CYRIB, DAO, DAOA, DAPK1, DAXX, DBH, DCD, DCT, DDAH1, DDAH2, DDIT3, DDIT4, DDR1, DDX1, DDX24, DEGS1, DEPP1, DGAT1, DGKK, DGKZ, DHCR24, DHRS2, DIABLO, DIO1, DKC1, DKK1, DLD, DLST, DNAH8, DNAJA1, DNAJB1, DNAJB2, DNM1L, DNMT1, DPP3, DPP4, DPYSL2, DRD1, DRD2, DUOX1, DUOX2, DUSP1, DUSP13B, DUSP19, DUSP6, DUX4, E2F1, E2F3, ECE1, ECPAS, ECSIT, EDN1, EDNRB, EED, EEF1A1, EEF1B2, EEF1D, EEF2, EEF2K, EGF, EGFR, EGLN1, EGLN2, EGR1, EIF1AD, EIF2AK1, EIF2AK2, EIF2AK3, EIF2AK4, EIF2S1, EIF4E, EIF4EBP1, EIF4ENIF1, EIF4G1, EIF5B, ELANE, ELAVL1, ELF5, ELK1, ELN, ENC1, ENDOG, ENG, ENO1, ENO2, ENTPD1, ENTPD7, EP300, EPAS1, EPHA3, EPHX1, EPO, EPRS1, ERBB2, ERCC1, ERCC2, ERCC3, ERCC5, ERCC6, ERCC8, ERMP1, ERN1, ERO1A, ESR1, ESR2, ETFA, ETFDH, ETS2, ETV5, EWSR1, EXOC6, EZH2, EZR, F10, F2, F3, F5, FABP1, FABP12, FABP2, FADS1, FAF1, FAM120A, FAM3A, FANCA, FANCC, FANCD2, FANCG, FAS, FASLG, FASN, FBXO31, FBXO32, FBXW11, FBXW7, FDXR, FECH, FEN1, FGF1, FGF2, FGF21, FGF7, FGFR1, FGFR2, FH, FIS1, FKBP4, FLT1, FLT4, FMR1, FN1, FN3K, FNDC5, FOS, FOSB, FOSL1, FOXA1, FOXC1, FOXL2, FOXM1, FOXO1, FOXO3, FOXO4, FOXO6, FOXP2, FTH1, FTL, FTMT, FTO, FURIN, FUS, FUT8, FXN, FXR1, FXYD1, FYN, G3BP1, G6PC1, G6PD, GABPA, GADD45A, GADD45GIP1, GAPDH, GBA1, GCG, GCH1, GCK, GCLC, GCLM, GDF15, GDNF, GET3, GFAP, GFER, GFPT2, GGT1, GH1, GHRL, GJA1, GJB2, GLA, GLO1, GLP1R, GLRX, GLRX2, GLRX3, GLS, GLS2, GLUD1, GLUL, GNAQ, GPI, GPT, GPX1, GPX2, GPX3, GPX4, GPX5, GPX6, GPX7, GPX8, GRB2, GRIN1, GRK4, GRP, GRPEL1, GSK3B, GSKIP, GSR, GSS, GSTA1, GSTA2, GSTA3, GSTA4, GSTA5, GSTK1, GSTM1, GSTM2, GSTM3, GSTM4, GSTM5, GSTO1, GSTO2, GSTP1, GSTT1, GSTT2, GSTZ1, H2AC4, H2AX, H2BC12L, H2BC21, H3-3A, H4C1, H4C16, H6PD, HACE1, HADHA, HAGH, HAMP, HAO1, HAS1, HAS3, HAX1, HBA1, HBA2, HBB, HBE1, HBEGF, HBG2, HDAC1, HDAC2, HDAC3, HDAC4, HDAC6, HDAC9, HEBP2, HERPUD1, HES1, HFE, HGF, HIF1A, HIPK1, HJV, HK1, HLA-G, HMGA2, HMGB1, HMGCR, HMOX1, HMOX2, HNF1A, HNF1B, HNF4A, HNRNPA1, HNRNPAB, HNRNPD, HNRNPK, HNRNPR, HNRNPU, HOMER1, HP, HPX, HRAS, HRH2, HSD17B10, HSD17B4, HSF1, HSF2, HSP90AA1, HSP90AB1, HSP90B1, HSPA12A, HSPA12B, HSPA14, HSPA1A, HSPA1B, HSPA1L, HSPA2, HSPA4, HSPA5, HSPA6, HSPA8, HSPA9, HSPB1, HSPB2, HSPB6, HSPD1, HSPE1, HTATIP2, HTR2A, HTRA1, HTRA2, HTT, HUWE1, HYOU1, IAPP, ICAM1, ICMT, IDE, IDH1, IDH2, IFI16, IFNA1, IFNAR1, IFNG, IGF1, IGF1R, IGF2, IGF2BP1, IGFBP1, IGFBP7, IKBKB, IKBKE, IL10, IL11, IL12B, IL17A, IL17RA, IL18, IL1A, IL1B, IL1RN, IL2, IL3, IL33, IL37, IL4, IL6, IL6R, IL6ST, ILF3, IMMT, INPP5D, INS, INSR, IPCEF1, IPO7, IREB2, IRS1, ISCU, ITCH, ITGA2, ITGA3, ITGAM, ITGB1, ITGB3, ITIH4, ITPKB, JAK1, JAK2, JMJD1C, JUN, JUNB, JUND, KCNJ5, KDR, KEAP1, KHSRP, KIF12, KL, KLF10, KLF5, KLHDC10, KLK1, KLK3, KLRK1, KMT5A, KNG1, KPNA2, KRAS, KRIT1, KRT1, KRT18, KRT8, L2HGDH, LAMP2, LANCL1, LATS1, LBR, LCAT, LCK, LCN1, LCN2, LDHA, LDLR, LEP, LGALS1, LGALS3, LIG3, LMNA, LMNB1, LONP1, LOX, LOXL4, LPA, LPL, LPO, LRP2, LRRK2, LTF, LYAR, LYN, MAF, MAFA, MAFF, MAFG, MAFK, MAOA, MAOB, MAP1LC3A, MAP1LC3B, MAP2, MAP2K1, MAP2K2, MAP2K3, MAP2K4, MAP2K6, MAP2K7, MAP3K1, MAP3K11, MAP3K2, MAP3K5, MAP3K6, MAP3K7, MAP4K4, MAPK1, MAPK10, MAPK11, MAPK12, MAPK13, MAPK14, MAPK3, MAPK7, MAPK8, MAPK8IP1, MAPK9, MAPKAPK2, MAPKAPK3, MAPKAPK5, MAPT, MARK2, MAVS, MB, MBL2, MC1R, MCL1, MCM3, MCM5, MCTP1, MCU, MDH1, MDH2, MDM2, MDM4, ME1, MEAK7, MECP2, MEF2A, MEFV, MET, MFN2, MGAT3, MGST1, MICB, MICU1, MIF, MITF, MLH1, MLXIPL, MMACHC, MME, MMP1, MMP14, MMP2, MMP3, MMP7, MMP9, MPO, MPST, MPV17, MRAS, MRE11, MRTFA, MSH2, MSH3, MSH6, MSR1, MSRA, MSRB1, MSRB2, MSRB3, MT-ATP6, MT-CO1, MT-CO3, MT-CYB, MT-ND1, MT-ND3, MT-ND4, MT-ND6, MT1A, MT1F, MT1X, MT2A, MT3, MTF1, MTFR1, MTHFR, MTOR, MTR, MTRR, MTTP, MUC1, MUC5AC, MUTYH, MYB, MYC, MYD88, MYOT, NADK, NAGLU, NAMPT, NAPRT, NARF, NAT1, NAT2, NBN, NBR1, NCF1, NCF2, NCF4, NCOA7, NDRG1, NDUFA10, NDUFA3, NDUFA6, NDUFA7, NDUFA8, NDUFA9, NDUFAB1, NDUFAF1, NDUFAF2, NDUFB10, NDUFB5, NDUFB7, NDUFB8, NDUFB9, NDUFC2, NDUFS1, NDUFS2, NDUFS3, NDUFS4, NDUFS5, NDUFS6, NDUFS7, NDUFS8, NDUFV1, NDUFV2, NDUFV3, NEDD4, NEDD8, NEFH, NEIL1, NEIL2, NEIL3, NF2, NFE2L1, NFE2L2, NFIB, NFIC, NFIX, NFKB1, NFKBIA, NFKBIE, NGB, NGF, NGFR, NKRF, NLK, NLRP3, NLRX1, NME1, NME2, NME5, NNT, NOL3, NONO, NOS1, NOS2, NOS3, NOTCH1, NOTCH3, NOX1, NOX3, NOX4, NOX5, NPC1, NPHS1, NPM1, NPPA, NPPB, NPY, NQO1, NQO2, NR1H2, NR1H3, NR1H4, NR1I2, NR2C2, NR3C1, NR3C2, NR4A1, NR4A2, NR4A3, NRF1, NRG1, NSUN2, NT5E, NTF3, NTHL1, NTRK1, NUAK1, NUCB2, NUCLEOLIN, NUDT1, NUDT3, NUDT5, NUP153, NUP214, NUP62, NUP88, NUP93, NUP98, NXNL1, OCLN, ODC1, OGDH, OGG1, OGT, OLR1, OPA1, OPTN, OSCAR, OSER1, OSGIN1, OSGIN2, OSR1, OXA1L, OXR1, OXSR1, P4HB, PABPC1, PAEP, PAFAH1B1, PAFAH2, PAGE4, PAK2, PALB2, PAPPA, PARK7, PARP1, PAX3, PAX6, PCCA, PCCB, PCK1, PCNA, PDCD10, PDCD4, PDE4A, PDE5A, PDGFA, PDGFB, PDGFRB, PDIA2, PDIA3, PDK1, PDK2, PDLIM4, PDSS2, PDX1, PECAM1, PENK, PEPD, PEX5, PFKFB3, PGAM2, PGAM5, PGD, PGF, PGK1, PGR, PHB1, PHB2, PIAS4, PIK3C2A, PIK3CA, PIK3CB, PIK3CG, PIK3R1, PIM1, PIN1, PINK1, PIWIL4, PJVK, PKD1, PKM, PKP3, PLA2G2A, PLA2G3, PLA2G4A, PLA2G4C, PLA2G6, PLA2G7, PLAT, PLAU, PLAUR, PLCG1, PLCG2, PLD2, PLK1, PLN, PMAIP1, PML, PNKP, PNPLA2, PNPT1, POLB, POLG, POLGARF, POLI, POLR2A, POMC, PON1, PON2, PON3, POR, POU2F1, PPA1, PPARA, PPARD, PPARG, PPARGC1A, PPIA, PPIB, PPIF, PPIG, PPM1L, PPP1R15A, PPP2CA, PPP2R2A, PPP2R2B, PPP3CA, PPP3R1, PPP5C, PRDX1, PRDX2, PRDX3, PRDX4, PRDX5, PRDX6, PRKAA1, PRKAA2, PRKAB1, PRKCA, PRKCB, PRKCD, PRKCE, PRKCG, PRKCI, PRKCQ, PRKCZ, PRKD1, PRKD2, PRKDC, PRKN, PRMT1, PRMT5, PRNP, PRODH, PROS1, PRPF19, PRXL2A, PSEN1, PSEN2, PSIP1, PSMA2, PSMA4, PSMA7, PSMB1, PSMB5, PSMB7, PSMC2, PSMC3, PSMC6, PSMD1, PSMD10, PSMD11, PSMD3, PSMD4, PSMD6, PSMD8, PTAFR, PTEN, PTGER2, PTGIS, PTGS1, PTGS2, PTK2, PTK2B, PTMA, PTP4A1, PTPA, PTPN11, PTPN12, PTPN2, PTPN3, PTPN6, PTPRA, PTX3, PXDN, PXN, PYCR1, PYCR2, PYROXD1, QDPR, RAC1, RAC2, RAD50, RAD51, RAD51C, RAD52, RAF1, RALBP1, RAN, RANBP2, RAP1A, RARA, RB1, RBBP4, RBBP7, RBM11, RBP4, RBPMS, RBX1, RCAN1, RCC2, RDH12, RDH13, RECQL4, REG3A, REL, RELA, REN, REST, RETN, RGN, RHBDF2, RHD, RHOA, RHOD, RING1, RIPK1, RIPK3, RNF112, RNF146, RNF2, RNF4, RNF41, ROCK2, ROMO1, RORA, RPE, RPE65, RPL29, RPL36A-HNRNPH2, RPS27, RPS27A, RPS6KA1, RPS6KA4, RPS6KA5, RPS6KB1, RPTOR, RRM2B, RUNX2, RUNX3, RUVBL2, RYR1, S100A2, S100A6, S100A8, S100B, SAA1, SAA2, SAA4, SAT1, SCARA3, SCARB1, SCNN1A, SCO2, SDC4, SDHB, SDHC, SECISBP2, SELE, SELENOK, SELENON, SELENOP, SELENOS, SELENOT, SELENOW, SELL, SELP, SEMA4A, SENP3, SEPTIN4, SERPINA1, SERPINA3, SERPINA4, SERPINB5, SERPINE1, SERPINF1, SERPINI1, SESN1, SESN2, SET, SETD2, SETX, SFN, SFPQ, SFRP5, SFTPA1, SFTPD, SGCB, SGK1, SHC1, SHH, SHOX, SIGMAR1, SIN3A, SIRT1, SIRT2, SIRT3, SIRT6, SIVA1, SKP2, SLC11A2, SLC12A1, SLC12A2, SLC16A4, SLC17A5, SLC18A2, SLC19A1, SLC1A1, SLC1A2, SLC1A3, SLC1A5, SLC22A4, SLC23A1, SLC23A2, SLC25A10, SLC25A13, SLC25A14, SLC25A24, SLC25A27, SLC25A4, SLC25A5, SLC2A1, SLC2A10, SLC2A4, SLC3A2, SLC40A1, SLC4A11, SLC4A2, SLC6A2, SLC6A3, SLC6A6, SLC7A1, SLC7A11, SLC9A1, SLPI, SMAD2, SMAD3, SMAD4, SMARCA4, SMPD1, SMPD2, SMPD3, SMURF2, SNCA, SNCB, SNRPB, SOAT1, SOCS3, SOD1, SOD2, SOD3, SORCS2, SORD, SOX9, SP1, SP3, SPARC, SPAST, SPATS2L, SPG7, SPP1, SQSTM1, SRC, SREBF1, SREBF2, SRSF3, SRXN1, ST3GAL4, STAT1, STAT3, STAU2, STC2, STEAP1, STEAP4, STK11, STK24, STK25, STK3, STK39, STK4, STUB1, SULT1A3, SUMO1, SUMO2, SUMO3, SUMO4, SUV39H1, SUZ12, SYK, SYVN1, SZT2, TAFAZZIN, TALDO1, TARDBP, TAT, TBC1D24, TBXA2R, TCN2, TERF2, TERT, TF, TFAM, TFAP2A, TFEB, TFPT, TFR2, TFRC, TG, TGFA, TGFB1, TGFB2, TGFB3, TGFBR1, TGIF1, TGM2, TH, THBD, THBS1, THG1L, TIA1, TIGAR, TIMP1, TIMP2, TIPE1, TJP1, TKT, TLDC2, TLR2, TLR3, TLR4, TLR7, TLR8, TLR9, TMBIM6, TMED4, TMEM161A, TMEM179, TMEM59L, TNC, TNF, TNFRSF10B, TNFRSF11B, TNFRSF12A, TNFRSF1A, TNFRSF1B, TNFSF10, TNFSF11, TNFSF12, TNPO1, TOMM70, TOP1, TOP2A, TOR1A, TP53, TP53I3, TP53INP1, TP63, TP73, TPM1, TPO, TPT1, TRAF2, TRAF3, TRAF6, TRAP1, TREM2, TRIM16, TRIM21, TRIM25, TRIM26, TRIM27, TRIM32, TRIM33, TRIM48, TRIM63, TRPA1, TRPC1, TRPC3, TRPC5, TRPC6, TRPM2, TRPM7, TRPV1, TSC2, TSPO, TTK, TTPA, TTR, TUBA1B, TUBB, TUFM, TUG1, TXN, TXN2, TXNIP, TXNRD1, TXNRD2, TXNRD3, TYMP, TYR, TYRP1, UBB, UBC, UBE2D2, UBE2D3, UBE2I, UBE3A, UBIAD1, UBQLN1, UCHL1, UCP1, UCP2, UCP3, UGT1A1, UGT1A6, UHRF1, ULK1, UNG, URM1, USF1, USP28, USP7, USP9X, VCAM1, VCL, VCP, VDAC1, VDAC2, VDR, VEGFA, VEGFC, VHL, VIM, VIP, VKORC1L1, VNN1, VNN2, VSNL1, VWF, WARS1, WDR26, WNK1, WNT1, WNT5A, WRN, WWP2, XBP1, XDH, XIAP, XPA, XPC, XPO1, XRCC1, XRCC3, XRCC5, XRCC6, YAP1, YBX1, YWHAB, YWHAE, YWHAG, YWHAH, YWHAQ, YWHAZ, YY1, ZAP70, ZC3H12A, ZEB1, ZFHX3, ZNF622
